Paper: PMC11915082
Gene lists read by software from the paper's tables and supplementary files (Rummagene). Names were converted to human gene symbols, whatever the organism studied; row order is not kept.

Column: JOCD-24-e70040-s001.docx-1-; JOCD-24-e70040-s001.docx-1-Unnamed_1; JOCD-24-e70040-s001.docx-1-Unnamed_2; JOCD-24-e70040-s001.docx-1-probeID; JOCD-24-e70040-s001.docx-1-probeID_1
Genes (7): DDAH2 HLA-C HLA-DQA1 HLA-DQB1 HLA-DQB2 HLA-DRB1 HLA-DRB5

Column: JOCD-24-e70040-s001.docx-2-Skin_Not_Sun_Exposed_Suprapubic; JOCD-24-e70040-s001.docx-2-Skin_Not_Sun_Exposed_Suprapubic_2; JOCD-24-e70040-s001.docx-2-Unnamed_3; JOCD-24-e70040-s001.docx-2-Unnamed_4
Genes (9): CDSN HLA-B HLA-C HLA-DQA1 HLA-DQB1 HLA-DRB5 MICA PRRT1 TAPBP

Column: JOCD-24-e70040-s001.docx-3-Skin_Sun_Exposed_Lower_leg; JOCD-24-e70040-s001.docx-3-Skin_Sun_Exposed_Lower_leg_2
Genes (10): HLA-B HLA-C HLA-DPA1 HLA-DQA1 HLA-DQB1 HLA-DRB5 MICA POU5F1 TAPBP ZBTB22
